Paper: PMC8806418
Gene lists read by software from the paper's tables and supplementary files (Rummagene). Names were converted to human gene symbols, whatever the organism studied; row order is not kept.

Column: KBIE_12_1974779.nxml--ID
Caption: 3 risky (coefficient > 0) genes, were further screened out using multivariate Cox analysis (**Table 2**)  The parameters for establishing the multivariate Cox proportional hazards regression signaturePIK3CGBTKVEGFDINHAINSL4PTPRC
Genes (6): BTK, INHA, INSL4, PIK3CG, PTPRC, VEGFD
